Source: Rummagene, which extracts columns of genes from supplementary tables. Genes are given as human symbols even where the study used another organism, and not in the table's order.

Genes (12): ASRGL1, FAM111A, ADGRE1, LIMK2, CPT1A, ANKRD22, TLR2, SDR42E1, EPB41, TEC, CD163, NARF
Column: 12864_2021_Article_7912.nxml--Unnamed_1
Caption: growth rate in the quarantine nurserywere 395, 173, and 856, respectively. A total of 1**4**  Genes that showed significant association across all quarantine nursery traits in single-gene association analysis (q < 0.20)SymbolEPB41TECTLR2LIMK2ANKRD22CPT1AASRGL1ADGRE1NARF–CD163FAM111ASDR42E1

Paper: PMC8361860
